Paper: PMC3659127
Gene lists read by software from the paper's tables and supplementary files (Rummagene). Names were converted to human gene symbols, whatever the organism studied; row order is not kept.

Column: pone.0064314.s019.xlsx-SUBJ-TABLE_S6_Statistical_analysis_of_protein_data_for_replicates_from_individual_CSF_samples; pone.0064314.s019.xlsx-POOLS-TABLE_S6_Statistical_analysis_of_protein_data_for_pooled_CSF_sample_replicates
Caption: replicates from individuals using a random effects mixed model (SAS statistical analysis program, v9.2) (**Table S6**)  Statistical analysis of protein data for CSF sample replicates. The first (‘SUBJ’) tab includes mean, median, standard deviation and subject variance for all 81 proteins among individual CSF sample aliquots. The second (‘POOLS’) tab includes mean, median, standard deviation and coefficient of variation for all 81 proteins among pooled sample aliquots. Values derived from protein abundances calculated using all contributing peptides are labeled ‘ALLPEP’ (columns B–E); those derived from abundances calculated using only the top two peptides are labeled ‘TOP2’ (columns F–I).(XLSX)  Click here for additional data file
Genes (79): SERPIND1, APOA1, TTR, PKM, CHL1, ENPP2, CRTAC1, FGG, BCAN, HPX, NRCAM, PTGDS, LGALS3BP, ORM1, OGN, SPARCL1, PSAP, GC, DKK3, RNASE1, AGT, UBA52, F2, C7, LRG1, CP, CNTN1, NCAN, NPC2, APOA4, VSTM2A, CFB, VTN, CFH, KLK6, CST3, CD14, NELL2, SIRPA, SERPING1, A1BG, SERPINA3, KNG1, CHGB, APOD, NTM, APOH, SOD1, APLP1, CHGA, CD59, NCAM1, NEO1, IGFBP6, SERPINC1, SERPINF1, FN1, CNDP1, APP, CPA1, AZGP1, C3, CLU, SCG3, SPP1, A2M, GSN, C1S, VGF, AHSG, THY1, B2M, EFEMP1, SOD3, FBLN1, RBP4, APOE, PLG, CPE
